Paper: PMC11263812
Source: Rummagene, which extracts columns of genes from supplementary tables. Genes are given as human symbols even where the study used another organism, and not in the table's order.

Column: CAM4-13-e70026-s006.xlsx-TableS2A-Protein
Genes (44): CA9 CASP3 CDK1 COLGALT1 CRP EIF4EBP1 ENO1 ERO1A FEN1 HMGB2 HPRT1 JPT2 KPNA2 MAP1B MCM2 MCM3 MCM4 MCM5 MCM6 MCM7 MMP14 MYL6 MYLK NASP NDRG1 ORM1 PCNA PLOD1 PLOD2 PLOD3 PXDN RAB23 RBPMS RNPS1 RRM2 SMTN SPARCL1 SPP1 SRSF2 STMN1 TFRC TUBB6 UAP1 UBE2C

Column: CAM4-13-e70026-s006.xlsx-TableS2B-Protein
Genes (44): ABHD14B ABLIM1 ACADS ACADVL ACSL1 ACTN2 ADD3 ADH1B AKR1C3 ASS1 ATP5F1C ATP5PB CMA1 CMAS CPA3 CRAT CYGB DCD DCN DSP FBLN2 FBLN5 FBN1 FDXR GGT5 GPD1 HSD17B8 KYAT3 LTBP4 MACROH2A2 MECP2 MFAP4 MYO1D NDUFA9 OLFML1 PDCD4 PLIN1 PLIN4 SUCLA2 THBS3 THBS4 TMT1A TNXB TPSAB1

Column: CAM4-13-e70026-s010.xlsx-Table_S3-Table_S4_Sarcoma_Proteomic_Module_SPM_6_membership
Genes (41): ACAT2 AHSA1 ARHGEF2 CDK1 CDK2 CTPS1 DCK DTYMK FAF1 FDPS FEN1 FKBP5 GGH GMPS ILKAP KPNA2 KPNB1 LBR LIG1 MAT2A MCM2 MCM3 MCM4 MCM5 MCM6 MCM7 MCMBP METAP1 MTHFD1 NAA50 NASP POLD2 PPP5C PRPS2 PSPH RFC4 TJP2 TUBG1 UBR7 UNC45A VRK1
